Paper: PMC6186085
Source: Rummagene, which extracts columns of genes from supplementary tables. Genes are given as human symbols even where the study used another organism, and not in the table's order.

Column: 12967_2018_1650_MOESM13_ESM.xlsx-Stage_1-Node_Name; 12967_2018_1650_MOESM13_ESM.xlsx-Stage_2-Node_Name; 12967_2018_1650_MOESM13_ESM.xlsx-Stage_3-Node_Name; 12967_2018_1650_MOESM13_ESM.xlsx-Stage_4-Node_Name; 12967_2018_1650_MOESM7_ESM.docx-0-Gene; and 2 more
Caption: (Additional file 12: Table S12 modified from Bueno et al. [4], and Additional file **13**)  Additional file 13: Table S13. STSFA_score_groups_by_STAGE.xlsx
Genes (201): AATF ABCB1 ABCC1 AIFM2 APAF1 AR ARID3A ATF3 ATM ATR AURKA AXIN1 BAK1 BAX BBC3 BCL2 BCL3 BCL6 BDKRB1 BNIP3L BRCA1 BTG2 CALD1 CASP8 CCNA2 CCNB1 CCND1 CCNG1 CD44 CD58 CD59 CD82 CDC20 CDC25A CDK2 CDK4 CDK5 CDK9 CDKN1A CDKN1B CDKN2A CHEK1 CHEK2 CIAPIN1 CKB CKM CKS2 COL18A1 CSNK2A2 CXCR4 DDB2 DDIT4 DDX5 DKK1 DUSP2 DUSP4 DUSP5 DYRK2 E2F1 ECT2 EDA2R EGFR EIF2AK2 ELAVL1 EPHB4 ERBB2 ESR1 EZH2 FAS FDXR FEN1 FGF2 FHL2 FOS FOXM1 GADD45A GAPDH GSDME GSTP1 GTSE1 H2AZ1 HDAC1 HIC1 HIF1A HIPK2 HIPK4 HMMR HNF4A HOXA11 HSP90AB1 HSPA4 HTATIP2 ICAM1 ID3 IER3 IFI16 IFITM2 IFNA1 IGF1R IGFBP1 IGFBP7 IL6 IQCB1 ISG15 KAT2B KLF4 KRT19 KRT8 LATS2 LTF MAP4 MAP4K4 MAPK1 MAPK14 MAPK8 MAPK9 MCL1 MCTS1 MDM2 MDM4 MGMT MMP1 MMP13 MMP2 MSH2 MUC1 MYC MYCN MYO18A NLRC4 NME1 NOTCH1 NR2C1 NTN1 NUCLEOLIN PADI4 PCBP4 PCNA PDGFRB PDRG1 PEG3 PERP PIDD1 PLAUR POU4F1 PPM1A PPM1D PRC1 PRKCA PRKD1 PRKDC PRKG1 PRKN PRSS50 PSEN1 PSMD10 PTEN PTGS2 PTTG1 RAD51 RAF1 RECQL4 RGCC RGS16 RPRM RREB1 RRM2B S100A2 S100A6 SEMA3B SERPINB5 SERPINF1 SESN2 SFN SGK1 SIAH1 SIVA1 SLC2A1 SLC2A4 SLC6A6 SOX4 SP7 TCF7L2 TFDP1 TGFA TGFB1 THBS1 TIGAR TLR3 TNFRSF10A TNFRSF10B TP53 TP53AIP1 TP53I13 TP53INP1 VEGFA VRK1 WWP1 XAF1 YBX1 ZMAT3

Column: 12967_2018_1650_MOESM9_ESM.xlsx-S9_Table_kun20180906-Unnamed_0; 12967_2018_1650_MOESM8_ESM.xlsx-p53_mu_treated-Node_Name; 12967_2018_1650_MOESM8_ESM.xlsx-p53_mu_untreated-Node_Name
Caption: using the Cox proportional hazards model (Table 5 and full analysis in Additional file **9**)  Additional file 9: Table S9. Univariate_Cox_regression analysis
Genes (200): AATF ABCB1 ABCC1 AIFM2 APAF1 AR ARID3A ATF3 ATM ATR AURKA AXIN1 BAK1 BAX BBC3 BCL2 BCL3 BCL6 BDKRB1 BNIP3L BRCA1 BTG2 CALD1 CASP8 CCNA2 CCNB1 CCND1 CCNG1 CD44 CD58 CD59 CD82 CDC20 CDC25A CDK2 CDK4 CDK5 CDK9 CDKN1A CDKN1B CDKN2A CHEK1 CHEK2 CIAPIN1 CKB CKM CKS2 COL18A1 CSNK2A2 CXCR4 DDB2 DDIT4 DDX5 DKK1 DUSP2 DUSP4 DUSP5 DYRK2 E2F1 ECT2 EDA2R EGFR EIF2AK2 ELAVL1 EPHB4 ERBB2 ESR1 EZH2 FAS FDXR FEN1 FGF2 FHL2 FOS FOXM1 GADD45A GAPDH GSDME GSTP1 GTSE1 H2AZ1 HDAC1 HIC1 HIF1A HIPK2 HIPK4 HMMR HNF4A HOXA11 HSP90AB1 HSPA4 HTATIP2 ICAM1 ID3 IER3 IFI16 IFITM2 IFNA1 IGF1R IGFBP1 IGFBP7 IL6 IQCB1 ISG15 KAT2B KLF4 KRT19 KRT8 LATS2 LTF MAP4 MAP4K4 MAPK1 MAPK14 MAPK8 MAPK9 MCL1 MCTS1 MDM2 MDM4 MGMT MMP1 MMP13 MMP2 MSH2 MUC1 MYC MYCN MYO18A NLRC4 NME1 NOTCH1 NR2C1 NTN1 NUCLEOLIN PADI4 PCBP4 PCNA PDGFRB PDRG1 PEG3 PERP PIDD1 PLAUR POU4F1 PPM1A PPM1D PRC1 PRKCA PRKD1 PRKDC PRKG1 PRKN PRSS50 PSEN1 PSMD10 PTEN PTGS2 PTTG1 RAD51 RAF1 RECQL4 RGCC RGS16 RPRM RREB1 RRM2B S100A2 S100A6 SEMA3B SERPINB5 SERPINF1 SESN2 SFN SGK1 SIAH1 SIVA1 SLC2A1 SLC2A4 SLC6A6 SOX4 SP7 TCF7L2 TFDP1 TGFA TGFB1 THBS1 TIGAR TLR3 TNFRSF10A TNFRSF10B TP53AIP1 TP53I13 TP53INP1 VEGFA VRK1 WWP1 XAF1 YBX1 ZMAT3

Column: 12967_2018_Article_1650.nxml--TP53_WT_T
Caption: described in Bueno et al. [4] were stratified into four groups depending on their p**5**  Univariate Cox regression analysisCKBMUC1FOXM1E2F1SFNCKS2CHEK1HSP90AB1RECQL4PTTG1AURKAPRC1HMMRFEN1DDIT4MMP2NLRC4CDC20RASPLAURMCTS1GAPDHECT2EZH2APAF1BRCA1HIF1AMAPK14NCLSIAH1
Genes (14): AURKA CHEK1 CKB CKS2 E2F1 FEN1 FOXM1 HMMR HSP90AB1 MUC1 PRC1 PTTG1 RECQL4 SFN

Column: 12967_2018_Article_1650.nxml--Unnamed_4
Genes (18): APAF1 AURKA BRCA1 CDC20 E2F1 ECT2 EZH2 FOXM1 GAPDH HIF1A HSP90AB1 MAPK14 MCTS1 NLRC4 NUCLEOLIN PLAUR PRC1 SIAH1

Column: 12967_2018_Article_1650.nxml--Gene_name
Genes (29): APAF1 AURKA BRCA1 CDC20 CHEK1 CKB CKS2 DDIT4 E2F1 ECT2 EZH2 FEN1 FOXM1 GAPDH HIF1A HMMR HSP90AB1 MAPK14 MCTS1 MMP2 MUC1 NLRC4 NUCLEOLIN PLAUR PRC1 PTTG1 RECQL4 SFN SIAH1

Column: 12967_2018_1650_MOESM3_ESM.docx-0-gene_symbol
Caption: down-regulated (Additional file 1: Table S1, Additional file 2: Table S2 and Additional file **3**)  Additional file 3: Table S3. ETO vs ctrl downregulated genes
Genes (592): ABCA3 ABCC1 ACADSB ACO1 ACTN4 ADAMTS3 ADGRL3 ADM AFAP1 AFDN AGAP1 AGFG1 AGTR1 AK9 AKR1C3 ALDH6A1 ALDH8A1 ALPK2 AMN1 AMOTL2 ANG ANGPTL4 ANKH ANKRD13B ANKRD13C ANKRD23 ANKRD29 ANKRD37 ANKZF1 ANXA4 APLN ARB2A ARHGAP17 ARHGAP18 ARHGEF17 ARHGEF26 ARL15 ARL6IP5 ARLN ARRB1 ASB9 ATG4C ATP2B4 ATP7B ATRNL1 ATXN10 AURKA AVIL B3GALT2 B9D2 BAIAP2 BCAR1 BCAR3 BCHE BCL11A BCR BKGD BMP4 BMPR1A BNC1 BNC2 BNIP3 BNIP3L BOK BTD BTN3A1 BTN3A2 BTN3A3 C12orf76 C14orf132 C19orf33 C1GALT1C1 C1orf21 C2CD2 C3orf70 C6orf120 CA11 CA8 CA9 CAB39L CADM1 CAPN6 CAPNS2 CARNS1 CASP6 CAT CAV1 CAV2 CAVIN3 CBLN2 CBX7 CCDC183 CCDC197 CCDC50 CCDC80 CCDC85C CCDC89 CCDC9B CCNB1 CCNF CCNG2 CCNY CDC20 CDC25B CDCA3 CDH1 CDH18 CDH3 CDK19 CDKAL1 CDKN1C CDR2L CEMIP2 CENPA CENPE CEP70 CFAP300 CFH CHMP2A CHRNB1 CLDN15 CLIC3 CNOT8 CNTN3 CNTN5 COL11A1 COL18A1 COL4A2 COL4A6 COL5A1 CPB1 CPQ CRB2 CRELD1 CRIM1 CRIP1 CRIP2 CRLS1 CRYZ CSMD3 CTIF CTSH CXADR CXXC5 CYFIP2 CYP26A1 CYRIB DAPK1 DBP DCLK2 DCTN3 DDIT4 DEPDC1 DFFB DHRS3 DIAPH2 DIP2C DLGAP5 DNM2 DOCK4 DOK6 DOK7 DPP10 DPP6 DTX4 E2F5 EBLN2 EBPL ECHDC3 EDIL3 EEIG2 EFEMP1 EFNA1 EFNA5 EHD1 EHHADH ELFN1 ENOX1 ENPP5 ENTREP2 EPB41L4A EPM2AIP1 ERBB4 ERGIC1 ERMP1 ERVFRD-1 EXD2 EXT1 FA2H FAM13C FAM162A FAM168A FAM8A1 FANCF FAT3 FAT4 FBXL19 FBXL2 FBXL7 FBXO46 FBXO9 FCSK FGF18 FIG4 FKBP7 FLNA FLNC FNTB FOS FPGT FRMD4A FRMPD4 FRY FSCN1 FSTL1 FSTL3 FSTL5 FUT8 FYN FZD2 G2E3 G6PD GAL3ST1 GALNS GAS1 GAS6 GBE1 GHR GJA1 GLI2 GLIS2 GLS GMDS GNAZ GNE GPC6 GPI GPM6A GPR160 GPSM2 GRAMD4 GRB14 GRIP1 GSE1 GSTA4 GUCY1B1 GULP1 GYS1 H2AC17 H2AC6 H2BC12L H2BC21 H2BC5 H2BC9 H3C10 HCFC1R1 HCN1 HEG1 HK1 HNRNPU HSD17B2 ID2 IDH1 IFT70A IGFBP2 IGSF9 IL10RB IL7 INHBB INSIG2 INSYN2A ISOC2 ITGA3 ITGB4 ITIH5 ITPR2 ITSN1 JARID2 KANK4 KBTBD3 KBTBD7 KCND2 KCNK5 KCNMA1 KCNT2 KDM4C KDM5B KIF14 KIF20A KLHL31 KLHL4 KLK10 KRT15 KRT19 KRT8 LAMA5 LAMB1 LBH LDHA LDOC1 LIMCH1 LMBRD1 LRBA LRP2 LRRC1 LRRC7 LRRFIP1 LRRN4 LSM14A LYPD6B LYRM9 MAF MAP3K20 MBD5 MCC MDFI MEAK7 MED11 MEGF6 MEIS2 MEX3A MGAT3 MGMT MICAL2 MLLT3 MN1 MPPED2 MRPS28 MSI2 MTMR4 MUS81 MXI1 MYH9 MYL9 MYLK MYO10 MYO5B MYOF NACC2 NAGS NANOG NBEA NCKAP5 NDRG1 NDRG3 NDRG4 NEO1 NFATC4 NFIA NHERF1 NHSL3 NICN1 NIPSNAP1 NLGN1 NME3 NOL3 NOL4L NPEPPS NPNT NQO1 NR2F2 NRBP2 NRDE2 NREP NRN1 NTNG2 NUDT13 NXN OLFML1 OSBPL1A OXTR PABPC5 PAK4 PAPOLA PARD3 PATJ PBX1 PCBP2 PCDHB14 PCDHB16 PCDHB5 PCOLCE PDGFC PDGFD PDGFRB PDHB PDK1 PDPN PDZD2 PEX11A PEX2 PFKFB3 PFKFB4 PGK1 PGM1 PHACTR1 PIF1 PIK3C2B PIK3C3 PIMREG PKM PLCXD1 PLEKHA2 PLIN3 PLK1 PLLP PLOD1 PLOD2 PLXDC2 PLXNB2 PODXL PPFIA4 PPFIBP2 PPL PPP1R14B PPP1R3C PPP3CA PPP3CB PRKAG2 PRKCB PROC PRR15 PRR5 PRSS16 PSD3 PSRC1 PTGIS PTPA PTPN13 PTPN14 PTPRF PTPRG PTPRK PTRHD1 PTTG1 PVALB PYGM QPRT RAB11FIP4 RAB17 RAB33A RBM38 RETREG1 RFX7 RHOU RIC1 RIMKLB RNASE4 RNF150 RNFT2 ROBO1 ROR1 RPL31 RPS15A RSBN1 RTL8C S100A10 S100A4 SACK1A SACK1D SALL2 SAMTOR SAPCD2 SASH1 SATB1 SBF2 SBSPON SCFD2 SCG5 SELENBP1 SEMA3C SEMA3F SEMA4B SEMA5A SEMA6D SEPTIN9 SERPINB1 SERPINB9 SERPING1 SERTM1 SETBP1 SFXN3 SGO2 SHB SLC16A4 SLC25A23 SLC2A1 SLC39A10 SLC40A1 SLC44A1 SLC7A7 SLCO3A1 SLIT3 SLITRK1 SLITRK5 SMAD3 SMIM26 SMTNL2 SMYD3 SNUPN SNX33 SORCS2 SORL1 SOX11 SOX12 SPA17 SPAG4 SPATA17 SPESP1 SPNS2 SSBP2 SSBP3 ST3GAL1 ST3GAL5 ST6GAL2 ST6GALNAC3 ST6GALNAC5 STC1 STIM2 STON1 STOX2 SULF1 SUN2 SYT17 SYTL5 TAFA5 TAGLN TBC1D5 TBCE TCF12 TDRD3 TENM2 TET1 TFRC TGFBR3 THAP2 THNSL1 THRA TIPE1 TKT TLE2 TLE5 TM9SF3 TMCC1 TMED4 TMEM102 TMEM120A TMEM132B TMEM255A TMEM256 TMEM98 TMTC2 TNFRSF1A TNIK TNNI3K TNS3 TOX2 TPBG TPD52 TPD52L1 TPM1 TPRN TSPAN13 TSPAN31 TTC28 TYRP1 UPK1B UPK3B USP3 USP48 VAPA VASN VIT VSIR WASF3 WDPCP WNT2B WT1 XPR1 YPEL1 YPEL2 YY1 ZBTB20 ZFX ZMYND8 ZNF174 ZNF25 ZNF395 ZNF618 ZNF703 ZNF804A ZSCAN31

Column: 12967_2018_1650_MOESM2_ESM.docx-0-gene_symbol
Caption: cells the expression of 1767 genes was altered upon etoposide treatment out of which 10**2**  Additional file 2: Table S2. ETO vs ctrl upregulated genes
Genes (926): AARS1 ABHD3 ABHD5 ABRACL ADAMTS5 ADAT1 ADPRM ADPRS ADRB1 ADRB2 AEN AHI1 AHR AIMP2 AIRIM AKIP1 ALG10 ALKBH3 AMIGO2 ANKLE1 ANKRD1 ANKRD30B AOC2 AP1S2 AP3B2 APOBEC3B APOL3 APOL6 ARF6 ARHGEF2 ARL13B ARL5B ARRDC4 ASAH2B ASF1B ASNS ASRGL1 ATAD2 ATAD5 ATF3 ATF4 ATG101 ATL3 ATP2B1 ATR AUNIP AVPI1 AZI2 AZIN1 BATF3 BAZ1A BCAS2 BDNF BEX1 BEX2 BIK BIRC3 BLM BLZF1 BMAL2 BOD1L1 BRCA1 BRCA2 BRIP1 BRIX1 BROX BTC BUD13 BYSL C10orf88 C11orf96 C18orf54 C1orf54 C3orf52 C5 C5orf22 C5orf34 C7orf57 C8orf48 CA2 CAMK2D CAMTA1 CAMTA2 CAND2 CARS1 CASP1 CASP7 CCDC134 CCDC137 CCDC15 CCDC174 CCDC18 CCDC186 CCDC59 CCDC82 CCDC86 CCDC93 CCL20 CCL4 CCL5 CCNB1IP1 CCNE1 CCNE2 CCNO CCNT1 CCPG1 CD274 CD55 CD83 CDADC1 CDC23 CDC25A CDC45 CDC5L CDC6 CDC7 CDCA4 CDCA5 CDCA7 CDK5RAP1 CDKN1A CDKN2AIP CDR2 CDT1 CEBPG CELSR3 CENPH CENPM CENPN CENPO CENPQ CENPU CEP290 CEP43 CEP76 CES2 CFAP119 CFAP184 CHAC1 CHAC2 CHAF1A CHAF1B CHGB CHM CHRNA5 CHTF18 CHUK CIDEC CITED2 CLDN1 CLGN CLIP1 CMC2 CMPK2 CNN1 CNNM4 CNRIP1 CNST COA7 COCH COL16A1 COPS3 COQ10A CPAP CPEB1 CPSF3 CREM CRY1 CSRP2 CSTA CTPS1 CTSC CTSV CXCL1 CXCL10 CXCL11 CXCL3 CXCL8 CYB5R2 CYLD CYP1B1 CYP20A1 DACT1 DCLRE1B DDB2 DDIAS DDIT3 DDR2 DDX11 DDX20 DDX21 DDX60L DIO2 DKK1 DNA2 DNAJB9 DNAJC1 DNAJC15 DNAJC9 DNMT1 DONSON DPH3 DR1 DSCC1 DSN1 DTL DUSP10 DUSP12 DUSP2 DUSP3 DUSP5 DUSP6 E2F6 E2F7 E2F8 EBI3 ECM2 EDN1 EED EEF2KMT EFNB2 EGR1 EGR2 EID3 EIF3C EIF4EBP1 EIF6 ELOVL2 ELOVL4 EMG1 EML6 EPHA4 EPSTI1 ERCC6L2 ERFE ERI1 ESCO2 ESF1 ETHE1 ETV5 EXO1 EXO5 EXOC8 EXOSC8 EZH2 FAM111A FAM111B FAM161A FAM161B FAM169A FAM24B FAM50A FAM53C FAM76A FANCA FANCB FANCG FANCI FANCM FAS FBF1 FBLL1 FBXO45 FBXO5 FDX2 FEN1 FERRY3 FGF2 FH FIGNL1 FIP1L1 FIRRM FKBP5 FKRP FLT1 FOSL1 FOSL2 FST FZD8 GADD45A GAN GAS2L3 GBP1 GBP3 GCH1 GDAP1 GEM GEN1 GFPT1 GGCT GINS1 GINS3 GINS4 GJC1 GK3 GLRX2 GMNN GMPR GNL2 GOLT1B GOT1 GPT2 GRPEL2 GTPBP4 GYG1 GZF1 H1-0 HASPIN HAT1 HAUS3 HAUS8 HBEGF HCCS HELLS HERC5 HES4 HES6 HINT2 HKDC1 HLF HMOX1 HOXB9 HRK HS3ST3A1 HS3ST3B1 HSD17B6 HSPA14 HSPA9 HSPBAP1 HSPH1 HYCC2 IER2 IER5 IFI16 IFI35 IFIH1 IFIT2 IFIT3 IFRD1 IFRD2 IFT25 IL11 IL13RA2 IL15RA IL18 IL24 IL32 IL4I1 IL6 IL7R IMPA1 INAFM1 INHBA INHBE INPP1 IRF1 IRF7 ISG20 ISG20L2 ISL1 ITGAM IWS1 JAG1 JMY JPH1 JUN JUNB KCNMB3 KIF24 KIF27 KIFBP KLF10 KLF11 KLF4 KLF6 KLHDC7B KNTC1 KPNA4 KRCC1 KYNU LAMA1 LAMP3 LCP1 LENG1 LETM2 LIMK2 LIN52 LMBRD2 LONRF3 LPIN2 LPL LRCH2 LRR1 LRRC49 LRRC57 LRRC58 LRRN3 LSM6 LUC7L LY96 LYAR LZTS3 MAD2L1BP MAFF MAFG MAK16 MAP1B MAP1LC3B MAPK6 MARCHF1 MARVELD2 MASTL MBD4 MCAM MCM10 MCM2 MCM4 MCM5 MCM7 MCM8 MED10 MELK METTL1 MGME1 MICALL1 MICB MID1IP1 MIER3 MIS12 MITF MMD MND1 MOCOS MOSPD1 MRM3 MRPL33 MRPL37 MRPL39 MRPS31 MSH2 MTCL1 MTFR2 MTHFD2 MTO1 MTPAP MTX3 MX2 MXD1 MYBL1 MYBL2 MYC MYO3A MYO6 NAA16 NAA50 NABP1 NAF1 NAPG NCAPD3 NCAPG2 NCEH1 NDUFAF2 NECTIN4 NEDD4 NEIL3 NEMP1 NET1 NEURL3 NEXN NFE2L2 NFIL3 NFKBIE NFXL1 NGF NGRN NHS NIBAN1 NIFK NIP7 NMD3 NMI NOC3L NOLC1 NOP2 NPAT NPY NR2C2AP NR4A2 NRIP3 NSUN5 NTMT1 NUDT21 NUFIP1 NUP153 NUP155 NUP42 NUP43 NUP58 NUP62CL NUPR1 NVL NXT1 OAS1 OAS2 OAS3 OASL OGFOD1 OGFRL1 OR51B6 ORC1 ORC5 ORC6 OSBPL11 OSBPL6 OTULINL P2RX4 P2RX7 PABIR3 PAK1IP1 PALB2 PALLD PAPPA PAQR3 PASK PAXX PBLD PCGF5 PCGF6 PCK2 PCLAF PCNA PCSK1 PCSK5 PDCD2L PDP1 PDRG1 PFDN2 PGBD1 PHC3 PHF5A PHGDH PHIP PHLDA1 PHLDB2 PHYH PI3 PIDD1 PIGA PIGW PIK3R3 PINX1 PISD PKMYT1 PLA2G4A PLA2G4C PLAAT4 PLAGL1 PLAU PLAUR PLEKHF2 PMAIP1 PMS1 PNO1 PNP PNPT1 POLA1 POLD3 POLE POLE2 POLE3 POLQ POLR3D POLR3F POU4F2 PPCDC PPIG PPIL4 PPM1E PPP1R15A PPP1R15B PPRC1 PPTC7 PRDM13 PRELID3A PRIM1 PROSER1 PRRG4 PSAT1 PSG4 PSMC3 PSMC3IP PSME3 PSMG1 PSMG3 PSPC1 PSPH PTGER4 PTGES PTGS2 PTHLH PTP4A1 PTPDC1 PTPRR PTX3 PUS3 QPCT RAB21 RAB23 RAB27A RAB39B RAB9A RABGGTB RAD1 RAD51 RAD51AP1 RAD54L RASEF RASSF1 RBBP5 RBBP8 RBM15 RBM24 RCAN1 RECQL RELB REV3L RFC2 RFC3 RFC4 RFWD3 RGMB RGS17 RGS2 RHEBL1 RIBC2 RIOK1 RIOK3 RIPK2 RIPPLY3 RIT1 RLIG1 RMI1 RMI2 RNASEH2A RND3 RNF114 RNF138 RNF166 RNF19B RNF25 RPA2 RPAP3 RPF2 RPL22L1 RPL39L RRAD RRAGC RRM2 RRN3 RRS1 RSAD2 RSPO3 RTP4 RUSC1 RWDD2B S100A2 S1PR3 SAC3D1 SAE1 SALL1 SAMD4A SAMD9L SAMHD1 SAR1A SARNP SAT1 SAXO6 SCLT1 SCLY SCO1 SDC1 SDE2 SDSL SEC22B SELENOI SENP1 SENP5 SERTAD1 SESN2 SETDB2 SFR1 SGF29 SGK1 SH2B3 SH2D3C SHISA2 SHISA9 SHMT2 SHOX2 SKA1 SKA3 SKIL SLAMF7 SLC16A6 SLC16A7 SLC19A2 SLC1A4 SLC1A5 SLC20A1 SLC22A15 SLC22A4 SLC25A16 SLC25A19 SLC25A25 SLC25A28 SLC25A32 SLC25A33 SLC27A2 SLC30A1 SLC31A2 SLC35F2 SLC3A2 SLC43A2 SLC4A7 SLC6A15 SLC7A11 SLC7A3 SLC7A6OS SLF2 SLFN13 SLFN5 SLU7 SMC6 SMCO4 SMIM13 SNAI2 SNAP29 SNRPA1 SNX16 SNX8 SOCS4 SOD2 SOX7 SOX9 SPAG1 SPC25 SPHK1 SPIN4 SPRTN SPX SRA1 SRBD1 SRD5A1 SRFBP1 SRP19 SRPRB SRSF7 STIL STRIP2 SUGT1 SUPV3L1 SURF2 SUSD5 SUV39H2 SVIP SWAP70 SYBU SYNGR3 TAC1 TAF13 TAF1A TAF3 TAF4B TARS1 TCF19 TCHP TCIM TCOF1 TCP11L1 TES TEX30 TFAM TFPI2 TGFB2 THAP10 THAP9 TIGAR TIGD2 TIMELESS TIMM44 TIPIN TK1 TLCD1 TLE4 TLR3 TM6SF1 TMEM106C TMEM138 TMEM140 TMEM154 TMEM181 TMEM200A TMEM217 TMEM268 TMEM38B TMEM40 TMEM47 TNFAIP3 TNFAIP6 TNFRSF10B TNFRSF12A TNFRSF9 TNFSF10 TNFSF13B TNFSF15 TNPO1 TOE1 TONSL TOP3A TOPORS TPR TRAF4 TRAPPC13 TRAPPC6B TRIB3 TRIM26 TRIM35 TRMT1 TRMT6 TSLIG2 TSR1 TTBK2 TTC4 TUBB2A TUBB2B TUBG1 TUFT1 TXNL4B TYMS TYW5 UAP1 UAP1L1 UBE2T UBIAD1 UBR7 UHRF1 ULBP2 UPF3B UPP1 URB2 USP1 USP18 USP31 USP36 USP37 USP53 UTP15 UTP23 UTP4 VRK1 WARS1 WDHD1 WDR53 WDR74 WDR75 WDR76 WTAP XAF1 XBP1 XK XPO5 YARS1 YKT6 YRDC YTHDF1 YWHAH ZBTB21 ZBTB42 ZBTB43 ZC3H12C ZC3H8 ZCCHC10 ZCCHC8 ZFAND2A ZFP3 ZFR ZGRF1 ZNF23 ZNF256 ZNF257 ZNF280B ZNF280C ZNF311 ZNF326 ZNF331 ZNF367 ZNF441 ZNF442 ZNF443 ZNF473 ZNF530 ZNF567 ZNF57 ZNF571 ZNF593 ZNF597 ZNF649 ZNF655 ZNF662 ZNF670 ZNF675 ZNF682 ZNF689 ZNF697 ZNF711 ZNF79 ZNF85 ZNF850 ZNFX1 ZNHIT2 ZNRD2 ZPR1 ZSCAN12 ZSCAN16 ZWILCH ZWINT

Column: 12967_2018_1650_MOESM5_ESM.docx-0-gene_symbol
Caption: were upregulated and 746 genes were downregulated (Additional file 4: Table S4, Additional file **5**)  Additional file 5: Table S5. Gem vs ctrl upregulated genes
Genes (788): AARS1 ABHD3 ABHD5 ABL2 ABRACL ABTB2 ACER3 ADAMTS1 ADAT1 ADPRM ADRB1 ADRB2 AEN AHR AIMP2 ALS2 ANKLE1 ANKRD1 ANKRD13A ANKRD30B AOC2 AP1S3 AP3B2 APOBEC3B ARC ARID5B ARL13B ARL14 ARL5B ARL8B ARRDC4 AS3MT ASF1B ASL ASNS ASRGL1 ATAD2 ATAD5 ATF3 ATF4 ATG101 ATP1B3 ATP6V0D1 ATP8B1 AUNIP AVPI1 AZIN1 BARD1 BATF3 BAZ1A BCAS2 BDNF BEX1 BIK BIRC3 BLM BMAL2 BRCA1 BRCA2 BRICD5 BRIP1 BRIX1 BTG2 C11orf96 C1orf54 C3orf52 C5orf22 C5orf34 C7orf57 CAMK2D CAMTA1 CAND2 CARS1 CASP1 CAVIN4 CCDC137 CCDC15 CCDC174 CCDC186 CCDC59 CCDC68 CCDC86 CCL2 CCL20 CCL4 CCL5 CCN2 CCNB1IP1 CCNE1 CCNE2 CCNL1 CCNQ CCNYL1 CD274 CD83 CDC25A CDC45 CDC6 CDC7 CDCA5 CDKN1A CDKN2AIP CDR2 CDT1 CEBPG CELF1 CENPH CENPK CENPM CENPN CENPQ CENPU CEP290 CEP295 CEP76 CFAP119 CFAP184 CHAC1 CHAC2 CHAF1B CHGB CHM CHRNA5 CHST11 CHUK CIDEC CLDN1 CLGN CLSPN CMC2 CMPK2 CNKSR3 CNN1 CNST COA7 COCH COMMD4 COPS3 CPEB1 CPEB4 CPSF3 CREB5 CRELD2 CRHBP CRY1 CSPG5 CSRNP1 CSRP2 CTH CTPS1 CXCL1 CXCL10 CXCL11 CXCL3 CXCL8 CYB5R2 CYLD CYP20A1 CYP27B1 DACT1 DCTN5 DCUN1D3 DDIAS DDIT3 DDX20 DDX21 DDX60L DERA DHFR DHRS11 DIAPH3 DKK1 DNA2 DNAJB11 DNAJC1 DNAJC9 DNMT1 DONSON DPF3 DPH3 DSCC1 DSN1 DTL DUSP10 DUSP2 DUSP3 DUSP5 DUSP6 E2F6 E2F7 E2F8 EBI3 EDN1 EEA1 EEF2KMT EGF EGR1 EGR2 EGR3 EID3 EIF2AK3 EIF3C EIF6 ELOVL2 ELOVL4 ELOVL7 EMP3 ENC1 EPB41L5 ERCC4 ERI1 ESCO2 ESF1 ETHE1 ETS1 ETV5 EXO1 EXOC8 EXOSC9 EXPH5 EZH2 F3 FAAP24 FAM111A FAM111B FAM169A FAM24B FAM50A FAM53C FANCA FANCB FANCE FANCG FANCI FAS FBF1 FBLL1 FBXO5 FCRLB FEN1 FERRY3 FGF2 FH FHL2 FICD FIRRM FKBP5 FLT1 FNIP2 FOSB FOSL1 FSD1L FST GADD45A GADD45G GAS2L3 GBP1 GCH1 GDAP1 GEM GEN1 GFOD1 GFPT1 GGCT GINS1 GINS3 GINS4 GK GLRX2 GMNN GNL2 GNPDA1 GOLGA3 GOLT1B GORAB GOT1 GPR137C GRHL1 GTF2B GTF2F2 GTPBP4 GYG1 GZF1 HAS3 HAT1 HAUS2 HAUS8 HBEGF HCCS HCFC2 HELLS HERC5 HES6 HEXB HIF1A HIVEP2 HKDC1 HMOX1 HPSE HRK HSD17B6 HSD17B7 HSPA14 HSPA9 HSPB8 HSPBAP1 HSPH1 HUS1 HYCC2 IDH3A IER2 IFRD1 IFT25 IL11 IL13RA2 IL18 IL20 IL23A IL24 IL32 IL6 IL6R IL7R ILKAP IMPA1 INHBA INHBE INPP1 INPP4B IQCB1 IRF1 ISG20 ISG20L2 ITGAM ITPKA IWS1 JPH1 JUN JUNB KALRN KBTBD8 KCNG3 KCNMB3 KDELR3 KIF27 KLF10 KLF4 KLF5 KLF6 KLHDC7B KLHL15 KNTC1 LACTB2 LAMA1 LAMP3 LAYN LETM2 LGALS3 LHX2 LIG4 LIMA1 LIMK2 LIPG LMCD1 LONRF3 LPL LRR1 LRRC49 LRRC57 LRRC8E LRRN3 MAFF MAP1B MAP1LC3B MARCHF1 MARVELD2 MASTL MBD4 MC4R MCAM MCM10 MCM2 MCM4 MCM7 MCM8 MED10 MELK METTL21A MFAP5 MGME1 MICALL1 MICB MIS12 MITF MMP10 MND1 MOCOS MOSPD1 MRM3 MRPL33 MRPL37 MSANTD3 MSH2 MTCL1 MTFR2 MTHFD2 MXD1 MYBL1 MYBL2 NAA16 NAA50 NABP1 NAF1 NCAPD3 NCAPG NCAPG2 NCEH1 NDUFAF2 NDUFAF5 NEIL3 NEMP1 NET1 NEURL3 NEXN NFE2L2 NFIL3 NFKBIB NFKBIE NGF NGRN NHS NIBAN1 NIFK NMD3 NNMT NOAZFP NOC3L NOCT NOLC1 NOP2 NPAT NPPB NR2C2AP NRIP3 NRXN3 NTMT1 NUP155 NUP42 NUP43 NUP58 NUPR1 NVL NXT1 OASL OR51B6 ORC1 ORC6 OSBPL6 OSER1 OSTM1 OTULINL P2RX4 PAG1 PAK1IP1 PALB2 PALLD PALM2AKAP2 PAPPA PASK PAXX PBLD PCGF6 PCID2 PCLAF PCNA PCSK1 PDP2 PDRG1 PFDN2 PHC3 PHF5A PHIP PHLDA1 PHLDB2 PHYH PIDD1 PIGA PIGW PINX1 PIP4P1 PISD PKMYT1 PLA2G4C PLAU PLCB4 PLEKHA7 PMAIP1 PMS1 PNO1 PNP PNPT1 POGLUT3 POLA1 POLD3 POLE POLE2 POLQ POLR3F POLR3K POU4F2 PPCDC PPM1D PPM1E PPP1R15A PPP1R15B PPRC1 PPTC7 PRADC1 PRICKLE1 PRIM1 PRIM2 PRR5L PSAT1 PSMC3IP PSME3 PSMG1 PSPC1 PTBP2 PTGER4 PTGS2 PTHLH PTP4A1 PTPRR PTX3 PUS3 RAB15 RAB21 RAB23 RAB27A RAB27B RAB30 RAB9A RAD18 RAD51 RAD51AP1 RAD54L RASAL2 RASEF RASSF1 RBBP5 RBBP8 RBM15 RBM24 RBPMS2 RCAN1 RECQL RELB REV3L RFC2 RFC3 RFC4 RFWD3 RGS17 RGS2 RHEBL1 RIBC2 RIOK3 RIPK2 RIPPLY3 RLIG1 RMI1 RNASEH2A RND3 RNF114 RNF138 RNF166 RNF25 RP9 RPA2 RPAP3 RPF2 RRAD RRAGC RRM1 RRM2 RRN3 RRS1 RSAD2 RSRC2 RUBCNL S1PR3 SAC3D1 SAMD4A SARNP SAT1 SAXO6 SCLY SDC1 SDE2 SDSL SELENOI SENP1 SERAC1 SERTAD1 SESN2 SGK1 SH2D3C SH2D5 SHISA2 SHISA8 SHISA9 SHMT2 SIPA1L2 SKA1 SLAMF7 SLC19A2 SLC1A4 SLC20A1 SLC22A15 SLC22A4 SLC25A16 SLC25A19 SLC25A25 SLC25A29 SLC25A32 SLC25A33 SLC30A1 SLC31A2 SLC35F2 SLC35G1 SLC3A2 SLC66A1 SLC7A11 SLC7A6OS SLFN13 SMC6 SNAI2 SNRPG SNX16 SNX8 SOCS4 SPAG1 SPC25 SPHK1 SPIN4 SPIRE2 SPRTN SRA1 SRBD1 SRFBP1 SRP19 SRSF7 ST3GAL6 STIL STRIP2 STXBP6 SUPV3L1 SURF2 SUV39H2 SWAP70 TAC1 TAF13 TAF1A TAF4B TARS1 TBC1D2 TCF19 TDG TEDC2 TENT5B TEX30 TFPI2 TGFB2 THAP10 THAP9 THUMPD2 TIGAR TIMM44 TIPIN TK1 TLCD1 TMEM138 TMEM140 TMEM171 TMEM217 TMEM38B TMEM40 TMEM54 TNFAIP3 TNFAIP6 TNFRSF12A TNFRSF9 TNFSF15 TNNC1 TOE1 TOPORS TP53INP2 TPST1 TRAF4 TRAPPC13 TRAPPC6B TRIB3 TRIM35 TRMT6 TRPC4 TSLIG1 TTBK2 TUBA4A TUBB2A TUBB2B TUBG1 TUFT1 TXNL4B TYMS TYW5 UAP1 UAP1L1 UBE2T UBE2W UBIAD1 UBR7 UFD1 UHRF1 ULBP2 UPF3B UPP1 URB2 USP18 USP31 USP36 USP39 USP53 UTP4 VGLL3 VRK1 VSTM1 WARS1 WDHD1 WDR53 WDR75 WDR76 WHAMM XPO5 YARS1 YOD1 YTHDF3 ZBTB21 ZBTB43 ZC3H12C ZC3H8 ZCCHC8 ZFAND2A ZFP36 ZFPM2 ZMYM5 ZMYND19 ZNF107 ZNF200 ZNF23 ZNF256 ZNF257 ZNF267 ZNF280B ZNF280C ZNF326 ZNF35 ZNF367 ZNF430 ZNF443 ZNF473 ZNF492 ZNF507 ZNF530 ZNF567 ZNF57 ZNF597 ZNF622 ZNF655 ZNF670 ZNF675 ZNF689 ZNF697 ZNF79 ZNF823 ZNF93 ZUP1 ZWILCH ZWINT

Column: 12967_2018_1650_MOESM15_ESM.docx-0-ID
Caption: we used KEGG, the biological biochemical image database (BBID) and Biocarta databases (Additional file **15**)  Additional file 15: Table S14. Signaling pathways controlled by genes correlated with tumor stages
Genes (6): CDKN1B KAT2B MAP4K4 RRM2B SLC2A4 ZMAT3

Column: 12967_2018_1650_MOESM6_ESM.docx-0-gene_symbol
Caption: In Mero-14 cells the expression of 17**6**  Additional file 6: Table S6. Gem vs ctrl downregulated genes
Genes (558): ABHD14B ACADSB ACO1 ACTR3C ADGRL2 ADGRL3 AGAP1 AGBL2 AGTR1 AK9 AKR1C3 ALDH1A3 ALDH6A1 ALKBH5 AMN1 ANG ANGPTL4 ANKRD13B ANKRD29 ANKZF1 APPL1 APRT ARB2A ARHGAP19 ARHGAP45 ARL6IP5 ARLN ARRB1 ATF6B ATG4C ATP2B4 ATXN3 AUH AURKA B9D2 BBS2 BCAR1 BCHE BCKDHA BCL11A BCL9L BEX5 BICRAL BNC1 BNC2 BNIP3 BNIP3L BRD3OS BTD BTN3A1 BTN3A2 BTN3A3 C12orf76 C14orf132 C19orf33 C1GALT1C1 C1orf21 C2orf68 C3orf70 C8orf82 CA11 CA8 CARNS1 CASP6 CASP8 CAT CAV1 CAV2 CAVIN3 CBLB CBLN2 CBX7 CCAR2 CCDC167 CCDC183 CCDC197 CCDC32 CCDC80 CCDC85C CCDC89 CCDC9B CCNA1 CCNB1 CCNDBP1 CCNF CCNG2 CDC20 CDC25C CDCA3 CDH12 CDH18 CDK19 CDKN1C CENPA CENPF CEP70 CFAP300 CFAP96 CHMP2A CHRNB1 CLDN15 CLN3 CNOT8 CNTN3 COG7 COL11A1 COL18A1 COL5A1 CPE CRB2 CRELD1 CRIP2 CRLS1 CRYZ CTIF CYB561D1 CYFIP2 CYP26A1 DAPK1 DDHD2 DDIT4 DDX41 DEPDC1 DET1 DFFB DHRS2 DHRS3 DLGAP5 DNAAF5 DOK6 DOK7 DPP7 DYNC2H1 DYRK2 E2F5 EBAG9 EBPL EDIL3 EEIG2 EFCAB7 EID2B EIF2A ELFN1 EPHX2 EPYC ERGIC1 ERMP1 ERVFRD-1 EVI2B EXD2 FAM13C FAM149B1 FAM162A FAM168A FAM171A1 FAM217B FAM8A1 FANCF FAT4 FBXL19 FBXL2 FBXL20 FBXL4 FBXO9 FCF1 FEZ2 FGF18 FIG4 FIS1 FKBP7 FNTB FOXF2 FPGT FRMD4A FRY FSTL3 FSTL5 FZD2 GABPB2 GAL3ST1 GALNS GBE1 GGA1 GHR GJA1 GLI2 GLIS2 GLS GMEB1 GNAZ GNB1L GPI GPM6A GPR155 GPR160 GPSM2 GRAMD4 GRB14 GSAP GSE1 GSTA4 GSTT1 GTPBP8 GXYLT2 GYS1 H1-0 H1-10 H1-2 H2AC25 H2AC6 H2BC12 H2BC12L H2BC21 H2BC5 H2BC9 H3C10 HACL2 HCAR3 HCFC1R1 HSD17B11 ID2 IDH1 IER5L IFT172 IFT70A IGFBP3 IGSF9 IL7 INHBB INSIG2 INSYN2A IRAK1BP1 IRS1 ITGA3 ITGB4 ITIH5 JARID2 JUP KANK4 KBTBD11 KBTBD3 KBTBD7 KCND2 KDM4C KIF14 KIF20A KLHL31 KLHL4 KLK10 KRT15 KRT8 L3MBTL3 LAMA5 LAMB1 LDOC1 LGALS3BP LIMCH1 LMBRD1 LOX LPCAT2 LRP2 LRP2BP LRRFIP1 LRRN4 LSM14A LXN LY6E LYPD1 LYRM9 LZTS2 MAF MAGED2 MARCKS MCC MDFI MDFIC MEAK7 MED11 MED17 MEGF6 METTL25 MEX3B MGAT3 MICAL2 MICOS13 MLLT3 MMP24OS MN1 MOSPD3 MPPED2 MRPL48 MRPL54 MRPS28 MSL1 MT1X MUS81 MXI1 MYO10 MYO5B NAGS NANOG NAP1L3 NARF NDRG1 NDRG3 NDRG4 NDUFB10 NECAB1 NEFL NEO1 NFATC4 NFIA NHERF1 NHSL3 NICN1 NIPSNAP1 NME3 NOL3 NPEPPS NR2F2 NRDE2 NREP NRN1 NUBP1 NUDCD2 NUDT13 OLFML1 OLFML2B OPN3 OSBPL1A OSGEPL1 PABPC5 PABPN1 PAK4 PAPOLA PAPSS2 PATJ PBX1 PCBP2 PCDH20 PCDHB14 PCDHB16 PCDHB5 PCLO PDGFRB PDK1 PDZD2 PELI1 PEX11A PEX2 PFKFB3 PFKFB4 PFN1 PGK1 PHYKPL PIF1 PIK3C3 PIMREG PITX2 PKM PLA2R1 PLCXD1 PLEKHA2 PLK1 PLXNB2 PMEPA1 PNPLA6 PODXL POFUT4 POLG2 POLI PON2 POSTN PPFIA4 PPP1R21 PPP1R3C PPP3CB PROC PRR15 PRSS16 PSD3 PSRC1 PTGIS PTGR3 PTOV1 PTPA PTPRF PTRHD1 PTTG1 PYGM QPRT RAB11FIP4 RAB33A RAB5B RBBP6 RBL2 RBM38 RBM4 RHOU RNASE4 RNF128 RNF150 RNF44 RNFT2 ROBO1 RPL31 RPS15A RRAGA RSBN1 RUNX1T1 S100A10 S100A11 S100A4 SACK1D SALL2 SAMTOR SAPCD2 SARS2 SATB1 SBF2 SBNO1 SCG5 SEC31B SELENBP1 SEMA3C SEMA3F SEMA4B SEMA6D SEPTIN9 SERPINB1 SERPINB9 SETBP1 SGO2 SHB SHISA3 SLC16A3 SLC16A4 SLC18B1 SLC2A1 SLC35A5 SLC35D2 SLC35E2B SLC38A4 SLC39A10 SLC40A1 SLC44A1 SLC4A2 SLC7A7 SLIT3 SLITRK1 SLITRK5 SLITRK6 SMAD7 SMIM17 SMN1 SMTNL2 SNUPN SORD SOX11 SPA17 SPAG4 SPATA17 SPIN3 SRI SRSF8 SSBP3 SSNA1 SSPN ST3GAL5 ST6GAL2 STC1 STEAP3 STON1 SULF1 SUN2 SVBP SYT17 TBC1D5 TBCE TCAIM TDRD3 TET1 THAP2 THNSL1 THOC6 THRA TIPE1 TLE5 TM4SF1 TMED4 TMEM132B TMEM158 TMEM219 TMEM256 TMEM45A TNFRSF1A TNNI3K TNS3 TOP2A TOX2 TPBG TPM1 TPPP TPRN TRAM1L1 TRIM13 TRIM52 TRIM59 TRIM73 TRMT10A TRO TSHZ1 TSPAN31 TSPO TTLL1 TYRP1 UBE2E3 UPK3B USP3 USP48 VAPA VASN VIT VMP1 VPS28 VPS51 VSIG10L VSIR VTI1B WASF3 WDR54 YPEL1 YPEL2 YY1 ZBTB20 ZBTB3 ZFX ZMYND8 ZNF224 ZNF225 ZNF25 ZNF251 ZNF285 ZNF395 ZNF404 ZNF493 ZNF514 ZNF532 ZNF558 ZNF607 ZNF616 ZNF618 ZNF703 ZNF785 ZNF880 ZSCAN18 ZSCAN31 ZYG11B

Column: 12967_2018_1650_MOESM10_ESM.docx-0-TP53_WT_T_patients
Caption: be the flap structure-specific endonuclease 1 (FEN1) [22] gene (Table 4 and Additional file **10**)  Additional file 10: Table S10. KEGG pathways
Genes (11): AURKA CHEK1 CKB CKS2 E2F1 FEN1 HMMR HSP90AB1 ID1 PTTG1 SFN

Column: 12967_2018_1650_MOESM10_ESM.docx-0-TP53_Mut_UT_patients
Caption: be the flap structure-specific endonuclease 1 (FEN1) [22] gene (Table 4 and Additional file **10**)  Additional file 10: Table S10. KEGG pathways
Genes (15): APAF1 AURKA BRCA1 CDC20 E2F1 EZH2 GAPDH HIF1A HSP90AB1 ID1 MAPK14 NLRC4 NUCLEOLIN PLAUR SIAH1
